Gene lists read by software from the paper's tables and supplementary files (Rummagene). Names were converted to human gene symbols, whatever the organism studied; row order is not kept.

Genes (26): CCL2 CCL27 CCL3 CCL4 CCL5 CCL7 CXCL1 CXCL10 CXCL12 CXCL9 FGF2 HGF IL10 IL13 IL17A IL18 IL2 IL3 IL4 IL6 IL6R IL9 KITLG LIF MIF TNFSF10
Column: EHF2-12-118-s001.docx-1-cytokines; EHF2-12-118-s001.docx-4-cytokines

Paper: PMC11769619
